Paper: PMC10806262
Source: Rummagene, which extracts columns of genes from supplementary tables. Genes are given as human symbols even where the study used another organism, and not in the table's order.

Column: mmc2.docx-1-Table_S2_Member_genes_of_ten_oncogenic_signaling_pathways_1
Genes (308): ABL1 ACVR1B ACVR2A ADAM10 ADAM17 AJUBA AKT1 AKT1S1 AKT2 AKT3 ALK AMER1 APC APH1A APH1B ARAF ARRDC1 ATM AXIN1 AXIN2 BRAF CBL CBLB CBLC CCND1 CCND2 CCND3 CCNE1 CDK2 CDK4 CDK6 CDKN1A CDKN1B CDKN2A CDKN2B CDKN2C CHD4 CHD8 CHEK2 CIRSR CNTN1 CNTN6 CRB1 CRB2 CRB3 CREBBP CSNK1D CSNK1E CTBP1 CTBP2 CTNNB1 CUL1 CUL3 DCHS1 DCHS2 DEPDC5 DEPTOR DKK1 DKK2 DKK3 DKK4 DLK1 DLL1 DLL3 DLL4 DNER DTX1 DTX2 DTX3 DTX3L DTX4 DVL1 DVL2 DVL3 E2F1 E2F3 EGFL7 EGFR EIF4EBP1 EP300 ERBB2 ERBB3 ERBB4 ERF ERRFI1 FAT1 FAT2 FAT3 FAT4 FBXW7 FGFR1 FGFR2 FGFR3 FGFR4 FHL1 FLT3 FNTA FRAT1 FRAT2 FZD1 FZD10 FZD2 FZD3 FZD4 FZD5 FZD6 FZD7 FZD8 FZD9 GRB2 GSK3B HDAC1 HDAC2 HES1 HES2 HES3 HES4 HES5 HEY1 HEY2 HEYL HIPK2 HMCN1 HRAS ICMT IGF1R INPP4B INSR INSRR IRS2 ITCH JAG1 JAG2 JAK2 KAT2B KDM5A KEAP1 KIT KRAS KSR1 LATS1 LATS2 LEF1 LFNG LGR4 LGR5 LIMD1 LLGL1 LLGL2 LRP5 LRP6 LZTR1 MAML1 MAML2 MAML3 MAP2K1 MAP2K2 MAPK1 MAPK3 MAPKAP1 MAX MDM2 MDM4 MET MFAP2 MFAP5 MFNG MGA MLST8 MLX MLXIP MLXIPL MNT MOB1A MOB1B MTOR MXD1 MXD3 MXD4 MXI1 MYC MYCL MYCN NCOR1 NCOR2 NCSTN NDP NF1 NF2 NFE2L2 NOTCH1 NOTCH2 NOTCH3 NOTCH4 NPRL2 NPRL3 NRARP NRAS NTRK1 NTRK2 NTRK3 NUMB NUMBL PDGFRA PDGFRB PDK1 PEA15 PIK3CA PIK3CB PIK3R1 PIK3R2 PIK3R3 PORCN PPP1CA PPP2R1A PSEN1 PSEN2 PSENEN PTEN PTPN11 PTPN14 RAC1 RAF1 RAPGEF2 RASA1 RASA3 RASAL3 RASGRP3 RB1 RBPJ RBPJL RBX1 RET RFNG RHEB RICTOR RIT1 RNF43 ROS1 RPS6 RPS6KA3 RPS6KB1 RPTOR RSPO1 SAP30 SAV1 SCRIB SFRP1 SFRP2 SFRP4 SFRP5 SHC1 SHC4 SKP1 SMAD2 SMAD3 SMAD4 SNW1 SOS1 SOST SPEN SPRED3 STK11 STK3 STK4 TAOK1 TAOK2 TAOK3 TCF7 TCF7L1 TCF7L2 TEAD1 TEAD2 TEAD3 TEAD4 TGFBR1 TGFBR2 THBS2 TLE1 TLE2 TLE3 TLE4 TP53 TSC1 TSC2 WIF1 WNT1 WNT10A WNT10B WNT11 WNT16 WNT2 WNT3A WNT4 WNT5A WNT5B WNT6 WNT7A WNT7B WNT8A WNT8B WNT9A WNT9B WTIP WWC1 WWTR1 YAP1 ZNRF3

Column: mmc2.docx-1-Table_S2_Member_genes_of_ten_oncogenic_signaling_pathways_2
Genes (18): ADAM10 ADAM17 DEPDC5 OGN PEBP1 PIN1 PLXNB1 PSENEN RAPGEF1 RASA2 RASAL2 RASGRF2 RASGRP2 RCE1 SHC3 SHOC2 SOS2 SPRED2

Column: mmc2.docx-4-Table_S5_Genes_from_blue_and_purple_modules_with_AUC_0_7_for_diagnosis_of_DA
Genes (97): ABCA9 ACKR5 ADAM32 ADH1B AHCY ALDOA B3GNT3 C10orf105 C7 CACNB4 CCIN CCNB1 CCT8 CD300LB CDCA3 CENPA CFP CHCHD4 CKS1B CLEC10A CLEC9A CLIC1 CLNK CMBL CTC1 CTNS CXCL12 CYC1 DNASE1L3 EBF3 EFNA3 ELAPOR2 FAM162A FARSB FCRL6 FKBP4 GAPDH GCNA GFUS HJURP HSPB6 HSPD1 HSPE1 IGSF10 KCNJ5 KLRC4-KLRK1 KSR1 LIMD2 LRATD2 LRRC1 LRRC55 LSM4 LY6G6C MAD2L1 MAL2 MIS18A MKNK1 MPZ MRGBP MRPL13 MRPS35 MSC NDRG1 NDUFB9 NPY5R NR2C2AP OMG PDE7B PLD2 PLIN1 PLPP3 POC1A PRELID3B PRXL2A PTGFR PTK6 PTTG1 RGL4 RNASEH2A SCARF1 SEPTIN1 SERPINB5 SGO1 SLC43A2 SPAG7 STYXL1 TDRD10 TDRD6 TGFBR3L TNNT1 TPX2 TREML1 TUBA4A VDAC1 VDAC2 ZNF488 ZNF57

Column: mmc2.docx-5-Table_S6_14_genes_were_identified_based_on_the_selected_optimal_lambda_of_0_020_DApred
Genes (14): ALDOA EFNA3 ELAPOR2 LIMD2 LRATD2 LRRC55 MAD2L1 MAL2 NDRG1 PDE7B PLPP3 PTK6 TNNT1 ZNF488
